Source: Rummagene, which extracts columns of genes from supplementary tables. Genes are given as human symbols even where the study used another organism, and not in the table's order.

Genes (16): ATM, ATR, BCL11B, BRCA1, CHEK1, CHEK2, DCLRE1C, EXO1, GEN1, H2AX, NHEJ1, PARP1, PRKDC, RAD52, RTEL1, TP53
Column: v1.xml-Table_1-Gene

Paper: PMC3665418
